Paper: PMC10716134
Source: Rummagene, which extracts columns of genes from supplementary tables. Genes are given as human symbols even where the study used another organism, and not in the table's order.

Column: 41598_2023_Article_45001.nxml--Gene
Caption: we found a total of 25 probes that correspond to 22 genes; of these, 2**1**  Differentially methylated probes in the CpG island in NPCPLCB3C18orf1ZNF516FGRPRKCZKDM4BHLXMGRN1UHRF1SPI1PLEC1MPOADRBK1COL11A2MLLT1FUT4MBPFLNBSMTNKCNT1APEHHLA-DRB5
Genes (22): UHRF1, MGRN1, PRKCZ, MPO, FGR, KCNT1, FUT4, KDM4B, COL11A2, FLNB, ZNF516, SMTN, SPI1, GRK2, LDLRAD4, HLX, MLLT1, APEH, MBP, HLA-DRB5, PLCB3, PLEC
